Paper: PMC11687300
Source: Rummagene, which extracts columns of genes from supplementary tables. Genes are given as human symbols even where the study used another organism, and not in the table's order.

Column: dnnd-14-143.nxml-Table_2-Gene_Symbol
Genes (9): BNIP3 FGFR3 IFI44 KYNU LBH LIF PSD4 UNC93B1 WNT5B

Column: dnnd-14-143.nxml-Table_3-Input_Gene_Symbols
Genes (6): ARGLU1 BICD1 DTWD1 LRRIQ3 PRUNE2 URB2
